Paper: PMC5141615
Gene lists read by software from the paper's tables and supplementary files (Rummagene). Names were converted to human gene symbols, whatever the organism studied; row order is not kept.

Column: v1.xml-Table_2-Gene_Symbol
Genes (20): SEZ6L2 SLC25A20 SAP30 PDPR DENND5A GDPD1 SERINC3 MUL1 STATH SEC13 MYLK2 KLHDC7B ERC1 OXLD1 LMNA GATA4 MLXIP NLRP8 TIMM22 MAP4K1

Column: v1.xml-Table_3-Gene_Symbol
Genes (18): BLVRA ERC1 FNDC3B MYLK TOMM34 ADGRA3 IFIT3 OPA3 TIMM22 SCARA3 KALRN EFCAB6 RNF39 MYH11 TTC39C PDPR DIRAS2 SYT7
